Paper: PMC10590909 (part 1 of 4)
Gene lists read by software from the paper's tables and supplementary files (Rummagene). Names were converted to human gene symbols, whatever the organism studied; row order is not kept.

Column: Table_1.xlsx-S1-Unnamed_1
Caption: genes, CCRs, and pro-inflammatory cytokines, lists of CCRs and pro-inflammatory cytokines were collected ( **Supplementary Table S1**)  Click here for additional data file
Genes (68): CCL1, CCL11, CCL13, CCL14, CCL15, CCL16, CCL17, CCL18, CCL19, CCL2, CCL20, CCL21, CCL22, CCL23, CCL24, CCL25, CCL26, CCL27, CCL28, CCL3, CCL3L1, CCL4, CCL4L1, CCL5, CCL7, CCL8, CCR1, CCR10, CCR2, CCR3, CCR4, CCR5, CCR6, CCR7, CCR8, CCR9, CX3CL1, CX3CR1, CXCL1, CXCL10, CXCL11, CXCL12, CXCL13, CXCL14, CXCL16, CXCL17, CXCL2, CXCL3, CXCL5, CXCL6, CXCL8, CXCL9, CXCR1, CXCR2, CXCR3, CXCR4, CXCR5, CXCR6, IL17A, IL18, IL1B, IL2, PF4, PF4V1, PPBP, XCL1, XCL2, XCR1

Column: Table_3.xlsx-Sheet1-Unnamed_1
Caption: Click here for additional data file
Genes (313): AASS, ABCC2, ACE2, ACMSD, ACSF2, ACSM2A, ACSM2B, ADAM28, ADGRE5, ADH6, ADM, AFM, AGMAT, AGXT2, AKR7A3, ALB, ALDH6A1, ALDH8A1, ALDOB, ALPL, ANKRD36B, ANKS4B, APLNR, APOC3, APOH, APOM, ARGLU1, ARHGEF15, ARPC1B, ASB15, ASPA, ATP6V0A4, ATP6V0D2, ATP6V1G3, AXL, AZGP1, BAMBI, BCL6B, BHMT, BHMT2, BMP2, BOC, C3AR1, C3orf70, CALB1, CALHM4, CCDC85C, CCND1, CCNL1, CD48, CD52, CD53, CDH12, CDH9, CHGA, CHORDC1, CLDN8, CLIC3, CLK1, CLK4, CLRN3, CLTRN, COL1A2, COLEC12, COLGALT1, CSF1R, CSF2RB, CTSS, CUBN, CXCL16, CYBB, CYP27B1, CYP2B6, CYP3A5, CYP4A11, CYP4A22, CYP4Z1, DAO, DDC, DEFB1, DEPDC7, DMGDH, DPYS, DUSP10, EAF2, ECM1, EGF, EGR3, EHD2, EHD4, ENC1, ERRFI1, ERV3-1, ESM1, ESRRG, EXOC3L2, EYA4, F11, FABP1, FAM110A, FAM151A, FAM167B, FAM24B, FCER1G, FCN1, FHL3, FRAS1, FSCN1, FTCD, FXYD5, G6PC1, GALM, GATA3, GATM, GBA3, GEM, GIPC2, GLDC, GLYAT, GLYATL1, GNAO1, GNRH1, GOLGA8A, GOLGA8B, GPC6, GPR4, GPR63, GRB14, GSTA1, GSTA2, H2BC14, HAO2, HBA1, HBA2, HBB, HBEGF, HCST, HGD, HHEX, HK2, HLX, HNF4G, HPD, HRG, HSD11B2, IGFBP2, INPP5D, INSL4, IP6K3, IQCJ, IRF1, ITGA5, JCAD, KCNJ15, KCNJ16, KDELR3, KIAA0040, KLK1, KNG1, LAPTM5, LEAP2, LILRB1, LRP2, LRRC19, LRRC32, LRRC55, LST1, LYZ, MGAM, MIOX, MPEG1, MRC2, MRGPRF, MRLN, MS4A7, MT1A, MT1E, MT1G, MUC13, MYBPH, MYDGF, MYOZ2, NABP1, NAPSA, NCAM1, NCKAP1L, NELL1, NFATC1, NKTR, NR1D1, NRIP2, NRROS, NT5E, OAS1, OR2T10, OR51E1, OR51E2, PAH, PCK1, PDE7A, PDK4, PDZK1, PIPOX, PITPNM3, PKHD1, PLD3, PLEKHO1, PLG, PLGLB2, PLXNA2, PPARGC1A, PRAF2, PRKG2, PRLR, PRODH2, PRXL2C, PTGIS, PVALB, PYCARD, RANBP3L, RARG, RASD1, RASSF3, RBP4, RELB, RFLNB, RHCG, RIDA, RNASE2, RNF152, RNF186, RNPC3, S100A12, SCIMP, SCNN1G, SDC3, SEMA4G, SEMA7A, SERPINA5, SERPINA6, SERPINI2, SHMT1, SIGLEC10, SIGLEC14, SKI, SLC12A3, SLC13A1, SLC13A2, SLC13A3, SLC16A12, SLC17A1, SLC17A3, SLC19A2, SLC22A8, SLC23A1, SLC25A27, SLC27A2, SLC2A2, SLC36A2, SLC3A1, SLC4A4, SLC5A12, SLC6A19, SLC7A9, SLC9A4, SLCO4C1, SLIT2, SMIM24, SOX18, SPINK1, SPN, STRIT1, SUGCT, SULT1C2, SUSD3, SYT11, TAS2R14, TAS2R4, TAS2R5, TBX3, TET2, TFCP2L1, TGFB1, TGFBI, TIA1, TINAG, TMEM130, TMEM174, TMEM45A, TMEM52B, TMOD1, TMSB15A, TNFRSF10C, TNFRSF12A, TNFRSF21, TP53, TRPC6, TTC14, TYROBP, UCHL1, UCP2, UGT1A6, UGT1A7, UGT1A9, UPP2, WDR49, WDR72, WFS1, XPNPEP2, ZMAT1, ZNF189, ZNF625, ZYX

Column: Table_5.xlsx-Table_S5_GSEA-ABCA7
Caption: Click here for additional data file
Genes (121): A4GALT, AACS, ACO1, ACOT4, ACP4, ACSS2, ADCY9, AFDN, ALAS1, ALDH1A3, ALG13, AMD1, AOX1, ATG4A, ATP6V1G1, B3GNT4, BRK1, CA5A, CACNA2D1, CALM2, CARS2, CASP10, CASP9, CCL26, CD80, CDC16, CDH5, CHST2, CNDP1, CPT1A, CSNK1A1L, CXCL10, CYP2E1, CYP2F1, CYP46A1, DNA2, DSE, E2F1, EFTUD2, ENGASE, ENPP2, ENPP3, EPHX2, F2, F2R, FCGR1A, GAL3ST1, GALNT4, GCK, GGPS1, GGT7, GLUD2, GP1BA, GRM5, HES5, HHIP, HLA-DOA, HLA-DRB4, HRAS, HS3ST3A1, HS3ST5, IDH3B, JMJD7-PLA2G4B, JUN, LNPEP, LSM5, MAOB, MBOAT2, METTL6, MLH3, MNAT1, MNX1, MPI, MTHFD2, NAA80, NCAM2, NEIL2, NMNAT1, NPAS2, NT5C2, PATJ, PAX8, PDHB, PEMT, PIGP, PIK3R5, PLA2G15, PLCB2, POLR2G, PPCS, PSMD11, PTGFR, QDPR, RAD54L, RPE, RPE65, RPL35, SLC25A10, SLC27A5, SOAT1, SOS2, SRD5A3, SRM, SRPRA, ST6GALNAC4, STAT3, STX12, SULT1E1, SUV39H2, TAS2R60, TBPL2, TFDP1, TRIP6, TSC2, TUBA1A, UGT1A10, UNC5B, UQCR10, XDH, XRCC4, ZAP70

Column: Table_5.xlsx-Table_S5_GSEA-ABCG4
Caption: Click here for additional data file
Genes (139): AASDHPPT, ACE2, ADCY6, ADCY8, AHCY, AKR1C4, ALAS2, ALDH1B1, ALDH3B1, ALPP, AP3B2, AZIN2, B3GALT5, B3GALT6, B3GNT2, B4GAT1, CA5B, CACNB1, CALD1, CALM1, CALM2, CASP8, CASP9, CD4, CD80, CD86, CDC7, CHUK, COL6A2, COX10, CPT1C, CSAD, CYP2E1, CYP3A5, DARS2, DLST, DOLPP1, DTX3, E2F1, ECHS1, EGR1, ELK1, ENPP3, EPN3, EXT2, F2R, FN1, FRS2, FZD1, GALK1, GALNT15, GART, GCK, GFPT2, GGT1, GLB1, GLUD2, GLYCTK, GP1BB, GPAM, GRM4, GRM5, HHIP, HLA-DOA, HLA-DOB, HLA-DRB5, HPSE, HRAS, IGF1, IMMP1L, JAM3, KIR2DL1, KLHL13, LRP5, LSM5, LSS, MAOA, MAOB, MAX, MEF2C, MPG, MPHOSPH6, MRE11, NAE1, NDUFA5, NEUROG3, NOG, NOTCH4, NT5C2, PAFAH1B1, PAPSS1, PCK2, PDHB, PDIA4, PDSS1, PER3, PIGW, PLA2G15, PLA2G6, PLCB1, PLCB2, PLXNB2, PMM2, POLD1, POLE4, POLR2G, POLR2H, PRKCA, PSMD12, PTGER2, PTGFR, RAF1, RPIA, RPL23, SFN, SGPP2, SLC27A4, SLC27A5, SORBS1, SOS2, SPHK1, SRM, ST6GALNAC3, STAT3, STAT4, STX2, TAF1L, TECR, TNF, TNFRSF13C, TNFSF10, TNFSF13, UGT1A8, ULK3, UQCR10, VARS2, XDH, XRCC3, ZAP70

Column: Table_5.xlsx-Table_S5_GSEA-ABCD1
Caption: Click here for additional data file
Genes (151): ABAT, ACADS, ADCY8, ADCY9, ADI1, AFDN, AGXT2, AKR1C4, ALDH1B1, ALDH3B2, ALDH9A1, ALOX5, ALPG, APC2, ATP6V1G1, B3GNT2, BAAT, BECN1, BST1, BUD23, CA6, CACNB2, CALM1, CALM2, CASP8, CAT, CCDC6, CD80, CD86, CDC45, CDH3, CHPF, CHUK, COL6A3, COX8A, COXFA4, CXCL10, CYP2J2, CYP3A5, DLST, DYNLL2, E2F1, ECHS1, ELK1, ELK4, ENAH, ENPP1, ENPP3, EPO, ERCC4, EXT1, FGF9, GALNTL5, GCK, GFPT2, GGA1, GGT5, GLA, GLB1, GLUD2, GLYCTK, GPD1, GSTP1, H2BC26, HGF, HLA-DOA, HLA-DOB, HLA-DRB5, HMGCS2, HPD, HPSE2, IARS2, IDO2, IFNA5, INPP1, IQSEC1, ITGAL, KLRC3, KRT18, LIPG, LRP6, LTA, MALT1, MANBA, MAOA, MAPK8, ME3, MLH1, MTHFD2, MTREX, NCAM1, NDUFA5, NOTCH3, NOTCH4, NR3C2, OR11H4, PAK3, PANK3, PCK2, PER2, PGK2, PGM2, PIAS3, PIGM, PIP4K2B, PLA2G2E, PLCB2, PLPP3, PMM1, POLE3, POLL, POLR2E, POLR2H, PPARGC1A, PPP3R2, PRKCB, PTCH2, PTGER1, PTPN11, RAD51B, RAF1, RARS1, REN, RPE, RPL3, RPN1, RPS6KA6, RYR1, SF3A1, SFN, SMUG1, SORBS1, SOS2, SQLE, ST3GAL6, ST6GALNAC6, STAT1, STAT3, SULT1A4, TAF2, TFG, TNF, TNFRSF13C, TYMS, TYR, UGT1A10, UGT1A7, UGT2B28, VAMP5, VWF, WAS

Column: Table_5.xlsx-Table_S5_GSEA-ABCC12
Caption: Click here for additional data file
Genes (147): ACADL, ACADS, ACADSB, ACP6, ADCY6, ADCY8, AHCY, ALAS2, ALDH1B1, ALDH3A2, ALDH9A1, ALG14, AMY2B, ANPEP, AOX1, B4GALNT1, B4GALT1, BIRC5, CA12, CA2, CACNB2, CACNB3, CALM1, CALM2, CASP7, CCL3L1, CD28, CD86, CHST1, CHUK, COXFA4, CPS1, CREB3L1, CS, CSNK1D, CYP3A4, CYP4A11, CYP7B1, DGKZ, DHFR, DIAPH1, DTX3L, DYNC1LI2, EBP, EGFR, ELK1, ELOVL5, ENPP1, ENPP3, EPHX1, FBP2, FTCD, FUT9, FZD4, GADD45B, GALC, GALE, GALK1, GALNT6, GAS1, GDF7, GGT1, GLB1, GLS2, GOSR2, GP1BB, GPD1L, GRHPR, GSTT2, HGF, HHEX, HLA-DOA, HLA-DOB, HNRNPA1L2, HSD3B2, IDI2, IFNA4, IFNA5, IGF1, IKBKG, IL9R, IPMK, IQSEC3, KLRD1, KNG1, LPCAT1, MAN2B1, MAOB, MTOR, MVK, NBN, NDST3, NDUFA5, NLGN3, NOTCH2, OR52W1, PARVA, PATL1, PDHA1, PGK1, PGLS, PIGN, PLA2G10, PLCB1, POLD2, POLE3, POLM, POLR2E, POLR2F, PPARGC1A, PPCDC, PPP3CC, PPP3R2, PRIM1, PRKCA, PRKCB, PSMD13, PTGER1, PTGER4, PTPN11, RAF1, RPL3L, SARS1, SEPHS1, SLC11A1, SNAI2, SRP9, STAT1, STAT2, SULT1A3, TAB3, TAF4, TFG, TNF, TSC2, TXK, UBA6, UGT1A6, UGT1A7, UPB1, UQCR10, WAS, WASF2, XRCC1, XYLT1, YBX3, ZBTB16

Column: Table_5.xlsx-Table_S5_GSEA-ABCA1
Caption: Click here for additional data file
Genes (155): AASDH, ABAT, ACADSB, ADCY6, AGXT2, AKR1C4, ALDH1B1, ALDH1L1, ALDH2, ALDH3A2, AOC2, APC2, ARG1, B3GNT5, B4GALT1, BST1, CA4, CA7, CACNB3, CACNB4, CALCRL, CALM1, CAT, CCL3L1, CD28, CD33, CD80, CDH4, CDKN2A, CHSY3, CHUK, CLDN1, CMA1, COL5A2, COXFA4, CRY1, CS, CXCL1, CYP2J2, CYP3A4, CYP3A5, CYP4A11, CYP51A1, DBF4, DGKE, DNMT1, EGFR, EIF4B, ELOVL6, ENPP1, ERCC3, EXOSC4, F2R, FGB, FGF8, FN1, FZD1, FZD6, GAD1, GALE, GALNT5, GBA1, GGH, GGT1, GLB1, GLS2, GRK3, GSTP1, GSTT1, GUSB, HADHA, HES1, HGF, HLA-DOB, HLA-DRB3, HMGCS1, IFNA2, IFNA4, IGF1, IGF1R, IL2RG, INHBB, ITGAL, JUND, KLRC1, LAMA1, LPGAT1, MACROH2A1, MAFA, MAN1B1, MAOA, MAP2K4, NCOA4, NHEJ1, NOTCH1, NOTCH3, NPY, OR5AU1, PAPSS2, PDHA1, PDHA2, PDHB, PDPK1, PFKM, PIAS3, PIGS, PLA2G2A, PLA2G3, PLA2G6, PLCB1, PLCD1, POLE4, POLR1C, POLR2E, POLR2F, PPP2R2D, PPP3CC, PPP3R1, PPP3R2, PPT1, PRIM2, PRKCA, PRKCB, PRPS2, PSMB11, PTGER3, PTPN11, RAD52, RAF1, RFC1, RFK, RPL31, RPS6KA6, SF3B2, SFRP2, SGMS2, SLC12A2, SNAP29, SRP14, SSH2, ST3GAL2, STAT1, TAF7L, TLR9, TNFSF12, TRIM25, UBE2L6, UGT1A6, UGT1A8, UGT2B28, UQCR10, VAMP2, VARS2, WNT3A, XYLT1

Column: Table_5.xlsx-Table_S5_GSEA-TAP2
Caption: Click here for additional data file
Genes (158): AANAT, ABAT, ACADL, ACADM, ACOT2, ACP3, ADCY7, ADCY9, AKR1B10, ALDH1B1, ALDH2, ALG3, ANAPC1, ARG2, ARHGEF6, B3GNT7, BAAT, BHLHE41, BIRC3, BIRC5, BTC, CACNG1, CALCRL, CALM1, CCL2, CCL3, CD80, CD86, CDK1, CHST11, COL6A1, COX7C, CTSA, CXCL1, DCTN6, DGKD, DHCR7, EIF4E, ELK1, ENPP6, ERCC6, FBP2, FGF7, FUT9, FXYD4, FZD4, GAD1, GADD45B, GALNT16, GBA1, GBGT1, GCH1, GGT1, GLUD2, GMDS, GMPS, GPAM, GRK2, GRK3, GSTT2, GSTZ1, H3Y2, HAO1, HGF, HLA-DRB3, HMGB1, HPD, HSD17B4, HSD3B1, HYAL3, IFNA2, IFNA5, IGF1, IL3, INHBC, ITGAM, JMJD7-PLA2G4B, KLRC2, KRAS, LARS1, LEF1, LIG4, MAFA, MAGI2, MALT1, MAOA, METTL6, MFSD8, MSH2, MTHFS, MVK, NDUFA5, NDUFS7, NEU4, NNT, NOTCH1, NOTCH2, NUDT19, PAK4, PCK1, PDHA1, PGM2, PIGF, PLA2G4A, PLAT, PLCB3, PMM2, PNPT1, POLD4, POLR1D, POLR2F, POLR2I, PPA2, PPP3CC, PPP3R1, PPP3R2, PRKAR2B, PRKCA, PRKCB, PRKX, PRPF19, PSMA1, PTCH2, PTGIR, RAD51D, RAF1, RARA, RARB, RDH8, RFXAP, RHOA, RIPK2, RPL4, RPS6KA6, RRAS2, SDS, SEC61B, SEPHS2, SFRP1, SHC1, SOCS1, ST6GALNAC5, STX7, TAF1, TAS2R42, TNF, TNFRSF8, TNN, TUBB4A, TYK2, TYR, UGT1A7, UGT2B28, VAV1, VNN2, XYLT2, YARS2, ZIC2

Column: Table_5.xlsx-Table_S5_GSEA-ABCA6
Caption: Click here for additional data file
Genes (158): ACADM, ACAT2, ADCY5, ADCY6, ADRB3, ADSS2, ALAD, ALDH2, ALDH3A1, ALS2, AOC2, AOX1, APOA2, ATP5MF, B3GAT1, B4GALT1, BAD, BHLHE40, C6, CA2, CACNB3, CACNB4, CALM1, CARD11, CCL5, CD28, CD80, CD86, CHST14, COMP, COMT, CREB3L4, CREBBP, CTNNB1, CTSG, CTSZ, CYP27B1, CYP2C18, CYP3A4, DGKH, DHRS3, DPM2, EGF, EHHADH, EIF4EBP1, ENPP1, EP300, ERCC5, EXOSC2, FCER1G, FEN1, FLAD1, FN1, FPGS, FUT7, FZD6, FZD7, GABARAPL1, GAD2, GADD45B, GALNTL6, GLS2, GLUD1, GNB4, GNS, GOT2, GP9, GSTT1, H2AC1, HERC1, HGD, IFNA4, IFNA5, IGF1, IL21R, ITGA11, ITGA4, ITGA9, KRAS, LALBA, LAMA1, LARS2, LEF1, LPCAT4, MAP2K4, MAP3K20, MBOAT2, MDH2, METTL2B, MMP2, MT-CYB, MTFMT, MYD88, NEU2, NGEF, NLGN1, OR2M2, PAK2, PALS1, PAX6, PDHA1, PDHA2, PFKFB4, PFKM, PGM2, PIAS3, PLA2G3, PLA2G5, PLCB4, PML, PMVK, POLE3, POLR2J, PPARGC1A, PPP1R14A, PPP3CC, PPP3R1, PRKCA, PRKCB, PSMD4, PTGER3, RARB, RFC3, RFC4, RFXAP, RPL5, RRM2B, SCP2, SEC63, SERPIND1, SHC1, SLC2A4, SLC33A1, SNRNP27, SPHK2, ST3GAL1, ST3GAL2, STAT1, STX6, SULT1A1, TACR3, TAF9B, TAP2, TAS1R2, TNF, TNFSF10, TP73, TRDMT1, TUBB4B, UGT1A5, UPP2, UXS1, VNN1, WARS1, WASF1, WNT9B, XRCC2, YOD1

Column: Table_5.xlsx-Table_S5_GSEA-TAP1
Caption: Click here for additional data file
Genes (163): AARS1, ACADM, ACAT1, ACAT2, ADCY6, ADRB2, ADSL, AKR1C3, AKR1D1, ALDH1B1, ALDH2, AMT, AOC2, AQP4, ATG12, ATP2A1, B3GAT1, B4GALT3, BAD, BIRC3, BUD23, CACNB4, CACNG8, CALM1, CCL11, CCL2, CCL3, CCL4, CCL5, CD28, CD36, CD38, CD86, CDKN1A, COXFA4, CPS1, CREBBP, CRYL1, CTBP2, CYP1A2, CYP2C18, DHCR24, DNMT3A, DNTT, EIF4G3, ELOVL2, ERBB2, FGF6, FMN2, FN1, FUT2, FUT6, FXYD2, FZD7, FZD8, GALNT13, GATM, GGT6, GLS, GSTP1, GSTZ1, GTF2A1L, GTF2H5, H2AC7, HEMK1, HES1, HNRNPA3, HPRT1, HYAL4, IFNA2, IFNA4, INHBA, ITGA9, ITGAM, JMJD7-PLA2G4B, JUP, LEF1, MAP3K5, MBL2, MBOAT1, MBOAT7, MDH1, MDM2, METTL6, MGAT5, MIOX, MSH6, MT-CO2, MTOR, NAGPA, NDST1, NDUFS7, NEU1, NEU2, NR1D1, OR2M7, PANK1, PDHA2, PEX16, PFKL, PFKM, PGM2, PIGQ, PLA2G12B, PLA2G2E, PLA2G3, PLA2G4B, PLA2G4E, PLCB3, PLOD2, PMM1, POLD4, POLE3, POLR3D, POMP, PPP3R1, PPP3R2, PRKAG2, PRKCA, PTGIR, RAD51, RCHY1, RFC2, RFC5, RFX5, RICTOR, ROCK1, RPL32, SEMA4C, SH2D1B, SH2D2A, SIPA1, SKIC2, SLC2A1, SLC2A2, SLK, SMS, SPDYA, SPR, SRPRB, ST3GAL5, STMN1, STX1A, SULT2B1, TAS1R1, THOP1, TJP2, TJP3, TNFSF10, TUBA1A, TUBB3, TYR, UGDH, UGT1A5, UGT1A6, VANGL1, VARS1, VWF, WARS1, WNT9A, XDH, XIAP, YOD1

Column: Table_5.xlsx-Table_S5_GSEA-ABCA5
Caption: Click here for additional data file
Genes (166): ABL1, ACAT2, ACOX2, ACTN4, ADH1B, ADRB3, AGT, ALDH1B1, ALDH2, ALDH3A1, ALOX15, ALPL, AMDHD2, ASL, ATP5PO, BAD, BCAT1, BHLHA15, BIRC3, BLM, C5, CA3, CACNG1, CALM1, CCL2, CCND1, CCS, CD28, CD34, CD8A, CDA, CDO1, CHAT, CHSY1, CPOX, CREB3L1, CRY2, CTBP1, CYP2C18, CYP3A4, CYP4A11, DNMT3B, ELK1, EPN2, EPX, ETV7, F3, FADS1, FADS2, FARSA, FBP1, FCER1G, FDPS, FGF5, FUCA1, FUT1, FUT5, GCNT3, GGT6, GK, GLCE, GLUD1, GRK3, GSTT2, H2AC25, HAL, HAO2, HLA-G, HSD17B10, HSD17B7, HSPG2, HYAL1, IDO1, IFNA1, IFNA2, IFNA5, IFNG, IGF1, IGF2R, INS, ITGA4, ITGAL, JMJD7-PLA2G4B, KDELR3, KLRD1, LDHC, LEF1, LRP2, LSM6, MAP2K2, MAP2K4, MBD4, MDH1, MGAM, MIOX, MSH3, MT-CYB, MTHFD2L, MTMR6, MTMR7, MTOR, MYH13, NOD1, NOTCH1, NT5M, OR2T33, OXTR, PAK4, PANK4, PDHA2, PFKL, PGD, PIGH, PIKFYVE, PLA2G3, PLA2G4B, PLA2G6, PLCB4, PLOD1, PLPP3, PML, POLD4, POLR1D, POLR2I, PPP3CC, PPP3R1, PPP3R2, PRKCA, PRKCG, PRKX, PSMD6, PTGIS, PTK2, RAF1, RHOA, ROCK1, RPA1, RPN2, RPS10, RPS6KA5, RRAS2, RYR2, SDS, SEMA4A, SLC2A1, SOCS5, SRP19, ST3GAL1, ST3GAL2, STON1, STX11, SUOX, TALDO1, THBS4, TNF, TNFSF8, TPI1, TRPM5, TSHR, TYMP, TYMS, UGDH, XIAP, XRCC5, XRN2, ZMAT3

Column: Table_5.xlsx-Table_S5_GSEA-ABCB8
Caption: Click here for additional data file
Genes (169): ACAT1, ACAT2, ACSS1, ADAM17, ADCY7, ADH1C, ADO, ADRB2, AGTR1, ALDH7A1, ALOX12B, AOC3, APOA1, ARSG, ASIC2, ATG12, ATP6V0A1, B4GALT2, BCAT2, BLVRA, BPNT1, BRAF, CA4, CALM1, CAT, CCL4, CD274, CD36, CD8B, CEBPA, CHPT1, CHST11, CKMT1A, COMP, COMT, CREBBP, CSNK1E, CSNK1G1, CTTN, CYP2D6, CYP7A1, DGAT2, DHFR, EIF2AK3, EME1, ERBB2, ERCC2, EXOSC5, F5, FADS2, FAR2, FCER1G, FH, FUCA2, FUT4, FZD1, FZD9, GALNT10, GLS, GNPDA2, GRK2, GSTO1, GSTT1, GUSB, GYS1, H2AC8, HAGH, HARS1, HERC2, HEXB, HIBCH, HK2, HNF1B, HNMT, HS3ST3B1, HSD3B7, HYAL2, ICAM1, ICOS, IFNA1, IFNA4, IFNG, IGF1, IGF1R, IGFBP3, IL1B, IL23A, INPP5A, JUP, KLRC1, LCMT2, LDHC, LPCAT1, MAP2K2, MAP3K20, MAP3K5, MAPK9, MCEE, MGAM, MMP2, MS4A2, MSMO1, MT-CO1, MTMR6, MTOR, MYD88, MYL7, NADSYN1, NEU1, NRG1, NUMB, OGG1, OR4F5, PDGFD, PDSS2, PGF, PGP, PIGO, PIWIL3, PLA2G10, PLA2G2F, PLA2G4E, PLA2G6, PLCB4, PLXNC1, POLA1, POLD4, POLR2J, POLR3K, PPP3R1, PPP3R2, PRKCB, PSMD7, PTPN6, PTS, RAB11A, RAD50, RHOA, RIPK1, RPL34, RPS6KA6, RYR2, SCNN1G, SLC38A3, SMC1B, SOCS2, SPHK1, SRP54, ST3GAL1, STAMBP, STT3A, STX16, TBP, TKT, TMLHE, TNF, TNFSF13, TNFSF9, TNN, TPI1, TSHB, TXNRD1, UGDH, UGT2A1, UPB1, USP39, VASP, VEGFA, XIAP

Column: Table_5.xlsx-Table_S5_GSEA-ABCA10
Caption: Click here for additional data file
Genes (171): ABAT, ACADVL, ACAT2, ACE, ACER2, ACOX3, ACTN1, ADCY5, ADCY7, ADH1B, ADH4, ADIPOR2, ADRB1, AGA, AGPS, AKR1C3, AKT1, ALDH2, ALPI, ANAPC1, AOC3, ARAF, ARHGEF7, ASL, ATG4B, ATP1A1, ATP6V0A1, ATP6V1G2, B4GALT4, BAD, BRAF, CACNG8, CCL3, CCL5, CD28, CDK1, CHPF2, CHST13, CLCA4, COX8C, CREB3, CREBBP, CRHR1, CTF1, CXADR, CYP11A1, CYP27A1, CYP4F2, CYP7A1, DDC, DDX42, DGKZ, DPYS, DYNLL1, EHMT2, ELOC, EPB41L3, ETV6, FADS2, FBP1, FCER1A, FCGR1A, FCGR2C, FDFT1, FN1, FUT3, FXYD2, FZD4, GK2, GLS2, GMDS, GNMT, GP5, GSTA5, GTF2A1, GUSB, GYS2, HADHA, HEXB, HK1, HK2, HLA-C, HNF4G, HRH4, HS2ST1, IARS1, ICA1, IFNA1, IFNA2, IGF1R, IL4I1, IMPDH1, INPP5B, ITGA3, JMJD7-PLA2G4B, LBP, LEF1, LMNA, MAP2K2, MAP3K1, MAPK10, MAPK9, MGAT3, MLH1, MS4A2, MTHFD1L, NAGA, NKX3-1, NME6, NUDT12, OXCT1, P2RX4, P4HA2, PAH, PAK2, PAPSS1, PDCD1LG2, PDE1A, PER1, PHPT1, PIGG, PLA2G2E, PLCB4, PML, PMS2, PMVK, POLE3, POLR2J, POLR3GL, POLR3K, PPP3CC, PPP3R2, PRDX5, PRPF19, PSEN2, PSMA5, PTDSS1, PTK2, PTPN6, RFC4, ROCK1, RPA1, RPA3, RPS11, RRM2B, SARS2, SCNN1B, SDHD, SEC61G, SERPINA1, SHMT1, SKIC3, SOCS3, SOD1, SPAM1, ST6GALNAC1, TAP1, TBKBP1, TCF7L1, THBS4, TNFSF13B, TOMM40L, UGT2A1, UGT2B28, ULK1, UNG, VAMP1, VAV1, WNT2B, WNT3A, XRCC6

Column: Table_5.xlsx-Table_S5_GSEA-ABCD4
Caption: Click here for additional data file
Genes (167): ABLIM3, ACAA2, ACAT1, ACAT2, ACHE, ACOX3, ACY3, ADGRB1, ADH1B, ADH5, ADRA2C, ADSS2, AGTR2, AIM2, AKR1C3, AKT2, ALDH6A1, ALDH9A1, AMACR, ANAPC1, ANAPC10, APC2, ARPC4, ATP2A3, ATP6V0B, ATP6V1G2, BLVRB, BRAF, BUD23, CACNA1A, CACNG6, CACNG8, CCL27, CCL4, CETN2, CHST15, CHST4, CLOCK, COASY, CTSW, CYP2C18, DAD1, DCTN2, DHDDS, DVL3, EHHADH, EIF4EBP1, ELOB, FADD, FCGR1A, FGF3, FMO4, FUT2, FZD8, GADD45G, GALNT9, GLA, GLUD1, GLUL, GOT1, GRIN1, GRM1, GSTZ1, GTF2B, H2AC21, HADH, HGSNAT, HK1, HK2, HLA-B, HLA-C, HLA-DMB, HMGCL, HS6ST2, HSPA5, ICOS, IFNA1, IFNG, IGF1R, IKBKB, IL4I1, IMPDH2, INPP4A, INPP5A, INPP5D, INS, IRAG1, ITGA2B, ITGA4, ITGA9, JUP, KDELR2, LMNA, LSM6, MAN2C1, MAP2K1, MAP3K3, MAPK10, MECOM, MGST2, MT-CO3, MTHFD1, MTHFD1L, MTMR1, MTOR, MYH13, MYH14, MYL7, NCBP1, NKX6-1, NOD1, NT5C1B, OGDH, OR52K1, PAPSS2, PECR, PFKFB3, PIGZ, PIWIL2, PLA2G6, PLAUR, POLD3, POLR1B, POLR1D, PPP3CC, PRKAA2, PRKAG2, PRKCA, PRKCD, PRKCG, PRKDC, PSEN1, PSMD8, RAC2, RAD51, RARS2, RFC4, RHEB, RIPK1, ROCK1, RPS12, RPS6KA6, SC5D, SCNN1A, SHC4, SHMT1, SLC27A1, SMS, SNAI1, SPDYC, ST8SIA1, STAM, STIP1, SULT1A2, TACR3, TAF4, TGFA, TKTL2, TNF, TNFSF14, TUBB2A, UGCG, UGT1A9, UXS1, VAMP3, VEGFC, WNT11

Column: Table_5.xlsx-Table_S5_GSEA-ABCA3
Caption: Click here for additional data file
Genes (165): ACAA2, ACAT1, ACP1, ACSL6, ACSS1, ADH1C, ADRB1, ALDH1A3, ALDH2, ALDH3A2, ALDH7A1, AQP3, ATM, ATP1A3, ATP1B2, ATP2A2, ATP5PO, ATP6V0B, B3GALNT1, B3GALT4, B3GAT3, B4GALT7, BAD, BDH1, BMAL1, BNIP1, BRAF, CA8, CACNG6, CARD6, CD14, CES2, CHST12, CKB, CLTCL1, COL4A6, CRH, CX3CR1, CYP2C18, CYP7A1, DAPP1, DCLRE1C, DCXR, DEGS2, DGAT2, DGKE, DIAPH1, DPYD, ERBB2, EXOSC3, F7, FCER1A, FCSK, FGF4, FUT1, FZD6, FZD9, GALNS, GALNT7, GCAT, GNPNAT1, GP9, GPAA1, GPT, GRIN2A, GSTP1, GTF2A2, H3C14, HAO2, HHIP, HK2, HK3, HLA-B, HLA-C, HLA-DMB, HNF1A, HSD11B2, ID1, IGF1R, IKBKB, IL15RA, IL21R, IL4I1, IMMP2L, INPP5D, INPPL1, ITGA3, ITGA9, ITGAL, ITPR3, JMJD7-PLA2G4B, KIR2DL2, KMT5A, LAP3, LDHB, LGMN, LIG1, LIPA, MAN2B2, MAP2K1, MAP2K2, MAP3K4, MAP3K8, MGAT2, MTHFD1, MVD, NARS1, NCF4, NLN, NRF1, NT5C3A, OR52I1, P2RX5, PAFAH1B3, PAK4, PCNA, PDGFRB, PDPK1, PGD, PGF, PHYH, PIP5K1A, PLA2G10, PLA2G2C, PLA2G2E, PLA2G3, PLCB3, PNPT1, POLD3, POLR2K, PPP3R1, PPP3R2, PRDX6, PRF1, PRKAA1, PRKCD, PRPS2, PSMA4, PTCRA, PTGES2, PTK2, PTPRN2, RAC3, RFC5, RNASEH2B, RPL36AL, RRAS2, RYR2, SCD, SCD5, SDHB, SF3B1, SIKE1, SPRY4, ST3GAL3, TLR6, TP73, TRMT11, UBE2S, UGT1A5, UNG, VEGFB, WASL, WNT10B, WNT9B

Column: Table_5.xlsx-Table_S5_GSEA-ABCB11
Caption: Click here for additional data file
Genes (161): ABL1, ACADM, ACP2, ADH1A, ADH1B, ADH1C, ADH4, ADSL, AFMID, AGK, ALG12, ALOX15B, AMPH, ANAPC1, ARSA, ATP2A2, ATP6V1G3, ATR, B4GAT1, BRAF, CA14, CACNA1B, CACNG6, CACNG7, CCL13, CCL5, CEL, CHST7, COMP, COX5B, CREB3, CREB3L1, CYP8B1, DCTN2, DDO, DGKZ, DVL2, ENOPH1, ENPEP, EXOSC1, FGD3, FGF1, FOXA3, FUT8, FZD7, GABARAPL2, GALT, GCNT4, GFPT1, GRM1, GSTZ1, H2AC19, HADH, HADHA, HEXA, HGS, HIF1A, HK1, HLA-B, HLA-C, HLA-DMA, HLA-DMB, HMGCR, HS3ST1, HSPA1A, ID2, IDH3A, IDUA, IFNA1, IFNA17, IGF1, IGF1R, IHH, IKBKB, IL15, IL22, IL7R, ILK, INPP5B, ITGA11, KCNJ1, KIR2DL3, KITLG, LARS2, LDHB, LDHC, LGMN, LY96, MAGOH, MAP2K1, MAP2K2, MAP2K4, MAP3K4, MAP3K7, MAPK11, MARS2, METTL2B, MGST1, MMP9, MT-CO2, MTR, MYD88, MYH1, NANS, NEIL1, NEU3, NMRK1, NOS3, NRCAM, OR51D1, PANK2, PDPK1, PFKFB2, PGF, PHGDH, PIGU, PIM2, PIWIL1, PLA2G10, PLA2G2D, PLA2G2E, PLA2G6, PLAU, PLCB4, POLR2J2, POLR2K, POMC, PPP3CC, PRKCE, PSMA3, PSME3, PTK2, RAC2, RAD50, RBKS, RFC5, ROBO1, RPA1, RPA2, RPEL1, RPS13, RXRB, SCD, SEC61A2, SERPINB5, SLC4A4, SMC1B, SNW1, ST8SIA5, STX3, SULT1E1, SYNJ2, TACR1, TAF11, TAT, UBE2O, UCKL1, UGT1A9, UROS, VAV2, WASF2

Column: Table_5.xlsx-Table_S5_GSEA-ABCD3
Caption: Click here for additional data file
Genes (167): ABL1, ACP5, ACSL6, ACSM1, ADA, ADCY3, ADCY5, ADH5, ADRA2A, ADRB3, AKT1, ALDH3B1, ALDH7A1, ALDOA, ALOX15, ANAPC7, APH1A, ARPC5, ATIC, ATP1A2, ATP1B3, ATP2A2, ATP6AP1, B3GALT6, BCAT1, BCO1, BHMT, BRCA2, C9, CACNG7, CASP1, CCL11, CCL4, CDC40, CHST6, COL4A1, COX4I1, CPA3, CREB3L1, CREBBP, CTSS, CTTN, CXCL8, CXCR2, CYP2S1, CYP39A1, DDC, DGKD, DHDH, DHODH, DMGDH, DOCK2, ECHS1, EDC4, EIF4EBP1, ETNK1, F10, FADD, FARSB, FGF2, FZD1, G6PC2, GALNT11, GBA3, GCNT2, GLUD1, GPT2, GRB2, GRIN2B, HACD1, HADHB, HCCS, HEXA, HEXB, HK1, HLA-B, HLA-DMA, HLA-F, HNF4A, HS3ST3B1, HSD11B1, HYI, IBSP, ICOSLG, IDI1, IFNG, IKBKB, IL9, INS, ITGA2B, ITGA4, ITGAM, ITPR3, JAK1, JMJD7-PLA2G4B, LDHD, LY96, MAP2K1, MAP2K2, MAP3K8, MAPK9, MCEE, MDM2, MGST3, MIF, MLH1, MT-CO1, MTMR1, MYH14, NCF2, NDUFS7, NME6, NOS2, NRAS, NT5C1A, OGDH, OR2J2, OXA1L, PCNA, PDPK1, PGAP1, PGF, PIK3C3, PIP4K2B, PLA2G10, PLA2G2A, PLA2G3, PLA2G4B, POLE2, POLR2L, PPP3CC, PSMA2, PTPN6, RAC2, RAD23B, RIPK1, RPA1, RPA3, RPL35A, RPRM, RPS6KB1, RXRB, RXRG, RYR2, SCLY, SDHC, SENP2, SETMAR, SLIT2, SMO, SPHK1, TAF12, TAS2R5, TGFA, TKFC, TM7SF2, TUSC3, UBE2M, UCP1, UGDH, UGT2B11, UPB1, UST, VAMP2, VPS37C, WNT9A, WNT9B

Column: Table_5.xlsx-Table_S5_GSEA-ABCA2
Caption: Click here for additional data file
Genes (162): AARS2, ACAA1, ACO2, ADCY4, ADH1C, ADH7, ADRA2B, AGPAT3, AGPS, AHCYL1, AKT1, AKT2, ALDH3B2, ALDH7A1, ALDH9A1, ALDOC, ANAPC11, AP4S1, ATP1A4, ATP2A3, ATP6AP1, B3GNT3, BAD, BAX, BCAT2, BRAF, CA9, CACNG7, CACNG8, CCL13, CCL8, CCND1, CD34, CD36, CD40LG, CFLAR, CGA, CH25H, CHP2, CHST13, CLDN20, CNOT3, COL4A2, CREB3, CTSG, CXCL8, CYB5R3, DBI, DDO, DGKE, EXOC7, F9, FCGR1A, FGF21, FZD3, FZD4, FZD8, GCNT1, GLA, GLS, GOT2, GRID2, GRM1, GSTA3, GSTO1, GUSB, HADHA, HADHB, HAGHL, HEXA, HK2, HK3, HLA-A, HLA-C, HLA-DMB, HLA-E, HMGCL, HS3ST2, HSD17B2, IDH2, IFNA21, INPP4A, INS, IRAK4, ITGA3, ITGA4, JMJD7-PLA2G4B, KAT2A, LEF1, MAN1C1, MAP2K1, MAP3K8, MAPK10, MAPK9, MAS1, MSH6, MT-ATP6, MT-CYB, MTHFR, MTMR2, MVB12B, MYH15, MYL12A, NAA80, NDUFS7, NKX2-2, NOS1, NSDHL, OGDH, OR8I2, PAFAH2, PARP4, PARVG, PDPK1, PFKFB1, PIGT, PIP5K1B, PLA2G12A, PLA2G4A, PLA2G4B, PLCD3, POLD3, POLR1D, POLR3H, PPM1D, PPP3R1, PRKCG, PSMF1, PTK2, PTPRJ, QPRT, RAC3, RB1, RBL2, RBX1, RDH10, ROBO2, RPA2, RPA4, RPL37A, RPS6KB2, RPTOR, RXRA, SEC11A, SF3B3, SGPL1, SGSH, SHC4, SHMT2, SOD1, SPIRE2, STX10, TAF5L, TGFA, TPH1, TPMT, TUBA1B, UBE2Q2, UGT2A1, UGT2B11, WNT10A, WNT9A

Column: Table_5.xlsx-Table_S5_GSEA-ABCC2
Caption: Click here for additional data file
Genes (152): ABL1, ACOX1, ACSS1, ADAM17, ADH1A, ADH4, ADSS1, AKR1B10, AKT1, AKT2, ALDH3A2, ALDH9A1, ALDOB, ANAPC5, ANAPC7, AOC3, ARPC4, ATG5, ATP1B1, ATP1B2, AWAT2, B3GALT5, BAD, BAX, BID, BRAF, CA1, CACNA1A, CACNG6, CARD8, CCL7, CD19, CD276, CD40, CDK1, CDO1, CFTR, CHAD, CNOT2, COX8C, CPEB1, CREB1, CREBBP, CSGALNACT2, CUL1, CXCR1, CYP26A1, CYP3A43, CYP4A22, DBH, DBT, DDB2, DGKD, DPM2, DVL1, ERBB2, FLCN, GALNT8, GANC, GFPT1, GGT7, GNAT3, GOT2, GRIN2C, GSTM1, GSTP1, GUSB, H3Y1, HADHA, HEXB, HLA-A, HLA-B, HLA-DMA, HLA-DPA1, HLA-G, HS6ST1, HSD17B3, IDH1, IFNA6, IFNG, IL12B, IL17RB, IL1B, IL4I1, ITGA2B, ITGA5, ITGB2, LAMP2, LEF1, MAP2K1, MAP3K1, MAP3K7, MAPK10, MAPK9, MME, MT-CYB, MYL6B, MYL7, NAMPT, NAT1, NEU3, NR1H3, NRAS, ONECUT1, OR2D2, P2RX1, PARP3, PECAM1, PIGK, PIKFYVE, PIP4K2B, PLA2G2A, PLA2G2E, PLA2G2F, PLA2G6, PLXNA1, PNPT1, POLR1E, POLR2L, PPARG, PRKACA, PRKCG, PRKCQ, PTGS2, RAB5B, RIPK1, RNASEH1, ROCK1, RPA3, RPA4, RPS15, RXRG, SHMT2, SOAT2, SOD1, SPCS1, SPDYC, SRR, SRSF9, TACR2, TAF13, TFPI, TGFB1, TPM2, TREH, UCHL1, UGP2, UGT2B10, VAMP7, WASL, WNT4, YARS1

Column: Table_5.xlsx-Table_S5_GSEA-ABCC11
Caption: Click here for additional data file
Genes (154): ABL1, ABO, ACIN1, ACO1, ACOT1, ACSL6, ACY3, ADH5, ADH6, ADH7, AGPAT4, AICDA, AKT1, AKT2, AKT3, ALDH3A2, AMY1A, ANAPC5, APIP, ARPC1B, ARPC5, ARRB2, ATP1B3, ATP6AP1, ATP6V1F, AVPR2, B3GAT2, BACE2, BAD, BBOX1, BID, CCL11, CCL3L3, CCL7, CD14, CD40, CES5A, CRB3, CREBBP, CSNK1G3, CXCL8, CYP21A2, DDC, DPM1, DPYS, ECHS1, F8, FCER2, FCSK, FPGT, FTMT, FZD6, GALNT14, GGT5, GLS, GLUL, GNG13, GP5, GPR35, GPX7, GSTA5, GTF2IRD1, GZMB, H4C9, H6PD, HADHA, HLA-DMB, HS3ST3A1, ICOS, ICOSLG, IL12B, IL2, IMPA1, INPPL1, INS, ITGA3, ITGA7, JAK3, JMJD7-PLA2G4B, KIT, LCT, LDHB, LMNA, MAP2K1, MAPK10, MAPK11, MAPK3, MAPK9, MDM2, MDM4, MMP2, MT-ATP8, MT-CO3, MT-CYB, MYH1, NAGLU, NARS2, NEDD4L, NEUROD1, NME1-NME2, NOS2, NRAS, NRG3, NT5C, OR2D3, PARP2, PCCB, PCYT1A, PDGFD, PDGFRB, PGAM2, PIGY, PLA2G10, PLA2G2E, PLA2G2F, PLA2G4A, PLA2G4E, PLA2G5, PLA2G6, POLD3, POLR2J3, POLR2K, POLR3H, PPP1R12A, PPP3R1, PRKACB, PSAT1, PSME4, PTK2, RAC3, RAD51C, RB1, RBL1, RFNG, RNASEH2C, RPA3, RPL37, RUFY1, RXRB, SEC11C, SHC4, SMPD4, SNAP47, SOD2, TG, TP53, UBE4A, UGT2B11, UGT2B7, ULK1, VAV1, WNT2B, XRN1, XYLB

Column: Table_5.xlsx-Table_S5_GSEA-ABCC6
Caption: Click here for additional data file
Genes (157): AASS, ACLY, ACOT7, ACYP2, ADH5, ADH6, ADRB2, AFMID, AKR1B1, AKT2, AKT3, ALDH6A1, ALDH9A1, AMT, AMY1B, ARPC3, ARPC5, ATP1A4, ATP5PD, ATP5PO, B3GNT6, B4GALT3, BAX, BHMT, BRCA1, BTK, CACNA1A, CACNG7, CADM3, CASP3, CCL8, CCR9, CD14, CD40LG, CGA, CLDN20, COL4A4, COX5B, CREB3, CSGALNACT1, CYP2A13, CYP2C9, DGKH, DPYD, EDNRA, ERO1A, ETS1, F11R, FBXO43, FCGR3B, FLT3, FZD7, FZD9, GAD1, GALK2, GANAB, GARS1, GOT1, GRB2, GRIN2D, GSTA4, GSTO1, GYPA, HEMK1, HEXA, HIBCH, HIF1A, HK3, HLA-A, HLA-DMA, HLA-DPB1, HSD17B1, ID4, IFNA7, IL1B, IMPA2, INS, IRAK4, JAK2, KHK, KLKB1, LAPTM5, LEF1, MAP2K1, MAP2K2, MAPK10, MAPK14, MAPK9, MAT2B, MCM4, ME1, MEFV, METTL2B, MGST2, MMP1, MPV17L, MRE11, MYC, MYL7, NANP, NCF4, NDST2, NFAT5, NMNAT3, NOS3, OR4K13, P4HA1, PARN, PDE11A, PDGFRB, PIGL, PIK3R4, PLA2G10, PLA2G12B, PLA2G1B, PLA2G5, PLXNA2, POLA2, POLB, POLD3, POLR1A, PRKACG, PRKCG, PSME3, PTPRF, PTPRN, RAB5A, RAC2, RB1, RBPJ, RET, ROCK1, RPA2, RPEL1, RPL38, RPS6KA2, RXRA, RXRG, SEC22B, SGMS1, SHH, SMAP2, SPCS2, TAF9, TAS2R3, THRB, TPM1, TUBB4A, TXNL4A, UGT1A9, UGT2B10, UGT2B4, VASP, VAV1, VAV2, VTN, WNT11

Column: Table_5.xlsx-Table_S5_GSEA-ABCC3
Caption: Click here for additional data file
Genes (154): ACER3, ACOX1, ACSL6, ADH1A, ADH1B, ADRB1, AKR1B1, AKT1, AKT2, AKT3, ALG1, AMY1C, AOC1, AP1S3, APEX1, ARRB1, ATG7, ATP1B1, ATP1B2, ATP2A2, ATP6V0A4, AWAT2, AXIN1, B4GALT2, BID, BLNK, BRAF, BRCA2, C1D, C1GALT1, CCL7, CD14, CD22, CDC14B, CHP2, CHST3, COX4I1, CR2, CREB3L3, CXCL8, CYB5R1, CYP19A1, CYP1A1, DMD, DTX1, ECHS1, EDN1, EHHADH, ERBB2, ERBB4, ETS2, FBP1, FCGR2A, FCGR3B, FLT1, FOXA2, FZD8, G6PC1, GAD1, GAD2, GLDC, GNA12, GPX6, GRIN1, HAL, HK1, HLA-A, HLA-DMA, HLA-DPA1, HLA-G, HMGCL, IARS2, IDS, IFNA17, IFNA8, IKBKB, IL13, IL1A, INPP5D, ISG15, ITGA2B, ITGA4, ITGA5, ITGB1, JMJD7-PLA2G4B, LCMT2, LDHAL6B, MAP2K2, MAP2K3, MAP3K14, MAPK11, MAPK12, MAPK9, MAT1A, MDH2, MDM2, ME1, MGST1, MLYCD, MMAB, MMP1, MT-CO2, NCF2, NDST4, NDUFA2, NOS2, NRAS, OR4K2, PCNA, PGAM1, PIGV, PIP5K1A, PLA2G12B, PLA2G2A, PLA2G4B, PLA2G6, PLXNB3, PNLIPRP2, PNP, POLD3, POLE2, POLR2K, POLR3C, PRICKLE1, PRKCG, PRPS1L1, PSMB10, PTK2, RASSF1, RPA2, RPL14, RPS6KA3, RXRB, SEC62, SH2B1, SHC4, SMAD3, SMC1A, SPI1, TAF10, TAS2R9, TCERG1, THBS4, THPO, THRA, TIAM1, UGT2A3, UPRT, VAMP4, VAV2, VCAM1, WASF1, WNT1, WNT10B

Column: Table_5.xlsx-Table_S5_GSEA-ABCC9
Caption: Click here for additional data file
Genes (153): ACYP1, ADH1A, ADH1B, ADRB1, AKT1, AKT2, AKT3, ALDH1A3, ALDH3A2, ALDH7A1, ALDH9A1, AMY2A, AQP1, ARNT2, ARPC1B, ARSB, ASNS, ATP1B3, ATP5PO, ATP6V0A2, ATP6V0A4, AXIN2, BAX, BRAF, C8A, CANT1, CD19, CD40, CD72, CERK, CHPT1, CHST12, CLTCL1, CREBBP, CSNK1D, CTBP2, CTSK, CXCR4, CYP17A1, CYP1A2, CYP26C1, DLD, EMD, FECH, FLT1, FLT4, FMO1, FPGT, GALNT18, GK, GNA11, GOT2, GRIN2A, GSTA5, GSTM4, GTF2H2, HADHA, HAO1, HLA-DQA1, HLA-F, HS6ST3, HSD17B12, HSPA1L, HSPA5, ICOS, IFNA10, IFNA17, IFNA21, IKBKB, IL1R2, ITGA4, ITGA7, ITGB1, IVD, KARS1, KRAS, LCMT1, LEF1, MAP2K1, MAP2K2, MAP3K7, MAPK10, MAPK11, MAPK13, MAPK3, MAPK9, MASP1, MCM3, MGAT4A, MT-CO1, MTMR2, MYH15, NDUFA3, NFAT5, NFKB1, NMNAT2, NRAS, NSF, OR2AK2, P2RX3, PAPOLA, PAX4, PCCA, PIGB, PIK3R3, PIP5K1B, PLA2G2E, PLA2G2F, PLA2G4A, PLA2G4B, PLXNB1, PNLIPRP1, POLD1, POLL, POLR2B, POLR2L, PRKAG3, PRPS1, PSMB9, PTGS2, PTH2R, RAD23A, RAET1E, RB1, REC8, RPS15A, RPS6KA5, RPS6KB1, RXRG, SCIN, SHC4, SMC1A, SMO, SPCS3, SPIRE1, SSBP1, ST3GAL4, STAT5B, SYNJ2, TAS1R3, TAT, TNFRSF17, TP53AIP1, TPR, TUBB4B, U2AF2, UBE2K, UGP2, UGT1A4, UGT2B7, UROC1, VAMP8, WNT10B
